Gene lists read by software from the paper's tables and supplementary files (Rummagene). Names were converted to human gene symbols, whatever the organism studied; row order is not kept.

Genes (10): COL1A1, COL3A1, COL5A2, IGF1, MFAP5, MMP2, SERPINA3, SERPINF1, SFRP1, TIMP1
Column: 41467_2024_51450_MOESM4_ESM.xlsx-9_FibTimp1_Gene_Sig-HGNC_symbol

Paper: PMC11358296
